Paper: PMC5001246
Gene lists read by software from the paper's tables and supplementary files (Rummagene). Names were converted to human gene symbols, whatever the organism studied; row order is not kept.

Column: 12864_2016_2904_MOESM1_ESM.xlsx-loss2gain-Unnamed_1
Genes (183): CPNE7, XAF1, RPS6KA2, BANP, SIRT6, FAS, IRF8, PPARA, RB1, DEFB1, AJAP1, PANX2, ILK, ING5, MCPH1, TWIST2, CDKN1C, TCF4, NDN, NDST4, NUP98, GREM1, NEDD4L, SFN, TCF7L2, CLDN23, PPP2CB, BLNK, CHUK, SEMA3B, TCF3, ZBTB4, SMARCC1, PTPN23, CXXC4, HACD4, CHEK1, NKX3-1, ZMYND10, TP53, CDKN2B, GADD45B, PLCE1, TSPAN32, AMH, EIF3F, ACY1, SOX7, ARB2A, DOK2, MXI1, CSMD1, FAT4, EXTL3, FBXO31, CDKN2C, FBLN1, TUSC1, ING2, RNASET2, CYB5A, RBM6, CDKN2A, BMPR1A, EI24, RBM5, SMAD4, CAMTA1, DLC1, TRIM35, TRIM3, SP100, CHD1, CNDP2, SFRP5, LRP1B, PDGFRL, BMF, MTAP, PTEN, PIWIL2, ISG15, CDH13, SETD2, ALOX15B, DAPK3, WWOX, GABARAP, SDHD, FBXO25, TP53BP1, SOD2, NEURL1, RHOBTB2, TUSC2, SIRT3, RASSF1, CLU, THBS1, TNFRSF10B, MST1R, HEPACAM, PRKN, FZR1, ZBTB16, PBRM1, CYB5R2, NR0B2, FAT1, MTUS1, NCOA4, IKZF2, CCNDBP1, GATA4, MNT, PACRG, MST1, PTPRD, GALR1, CAVIN3, TET2, PHLDA2, IL17RD, HPGD, SEMA3F, MAPK10, LTF, ATMIN, PPP3CC, TSSC4, TNFSF12, PER2, TNK1, MYBBP1A, BAP1, CADM1, DCC, PAFAH1B1, CYB561D2, OSGIN1, MSMB, SCUBE2, CACNA2D3, DUSP5, FHIT, VPS53, MARVELD1, PRR5, LZTS1, GNAT1, TP73, CBFA2T3, TNFRSF10A, PCDH10, PLK5, BCL6B, WFDC1, CCAR2, EBF3, MAP3K4, ZFHX3, DIRAS1, ARID1A, COPS2, CDCP1, PANO1, BNIP3L, IGF2R, CRIPTO, NPRL2, RNH1, ZNF292, TNFSF9, MAP2K4, SUFU, STK11, LIMD1, PINX1, SOX15, ALOX15, ZDHHC2, RHOA, CTDSPL

Column: 12864_2016_2904_MOESM3_ESM.xlsx-81_CNL_exp-Unnamed_1
Genes (81): SMAD4, ZBTB4, CDKN2C, NEDD4L, TRIM35, RHOA, MCPH1, TP53, RBM6, FAS, MTUS1, PRKN, PPP2CB, MXI1, BAP1, CHD1, PPARA, ING2, RHOBTB2, NUP98, GABARAP, TNFRSF10A, CHUK, COPS2, CYB561D2, TNFRSF10B, EIF3F, MNT, TP53BP1, BANP, PAFAH1B1, MTAP, MAP2K4, EXTL3, SETD2, NPRL2, CHEK1, FBXO25, ATMIN, WWOX, SDHD, SP100, PPP3CC, ARB2A, TUSC2, CYB5A, PINX1, CCNDBP1, SIRT6, RB1, ING5, DAPK3, CTDSPL, PBRM1, SUFU, ZNF292, PRR5, PTPN23, BMPR1A, HACD4, CNDP2, TUSC1, SMARCC1, ZFHX3, ARID1A, RNH1, LIMD1, RBM5, STK11, BNIP3L, FBXO31, SIRT3, FZR1, TNK1, TCF3, CAMTA1, RASSF1, ZDHHC2, PTEN, MAP3K4, VPS53
